Paper: PMC12025664
Gene lists read by software from the paper's tables and supplementary files (Rummagene). Names were converted to human gene symbols, whatever the organism studied; row order is not kept.

Column: brainsci-15-00403.nxml-Table_1-Subtypes
Genes (37): AIFM1, ATL1, CHN1, CNTNAP1, DNMT1, EGR2, ELP1, FGD4, FIG4, GAN, GDAP1, GJB1, HSPB1, KIF1A, KIF1B, LITAF, MFN2, MPZ, MTMR2, NDRG1, NEFL, NGF, NTRK1, PDK3, PEX7, PMP22, PRPS1, PRX, RAB7A, RETREG1, SBF2, SCN9A, SH3TC2, SOX10, SPTLC2, TRPV4, WNK1

Column: brainsci-15-00403.nxml-Table_1-Gene_Locus
Genes (5): ABCA1, GAN, MPZ, PHYH, SPTLC1
